Gene lists read by software from the paper's tables and supplementary files (Rummagene). Names were converted to human gene symbols, whatever the organism studied; row order is not kept.

Genes (23): HACE1 NXPE2 ZDHHC21 HPS1 RPH3A CLYBL TTC21A PRKCH PABPC3 RAPGEF5 HSPA4L EPAS1 CD48 DNAH7 ABTB3 ADAM23 FGD4 SLC35F3 P3H2 KLF2 PCNT DNAJC11 PHACTR1
Column: 1471-2350-8-S1-S10.nxml--Unnamed_6
Caption: Table **3**  SNPs showing the top 8 significant association with multiple measurements of GFR, UACR, or TSH phenotypes.* Corresponding phenotype names on the web are GFRMV7 (GFR), UAELNMV6 (UAE), and TSHMEAN34MV (TSH)PCNT2DACH1ICA1SETBP1LRP1BFAM55DEPHA7AIG1HSPA4LDNAH11INSIG2BMPER

Genes (12): NXPE4 ICA1 PCNT INSIG2 LRP1B BMPER SETBP1 EPHA7 DNAH11 AIG1 DACH1 HSPA4L
Column: 1471-2350-8-S1-S10.nxml--Genes_in_or_near

Paper: PMC1995611
